Paper: PMC12839991
Source: Rummagene, which extracts columns of genes from supplementary tables. Genes are given as human symbols even where the study used another organism, and not in the table's order.

Column: diseases-14-00007.nxml-Table_1-Gene
Genes (17): TNNT2 CSRP3 TPM1 MYL2 ALPK3 FHOD3 MYBPC3 MYL3 ACTC1 FLNC TNNI3 CACNA1C ACTN2 PRKAG2 TNNC1 TMEM11 MYH7

Column: diseases-14-00007.nxml-Table_3-Gene
Genes (16): RBM20 TNNI3 LMNA VCL FLNC PPA2 SCN5A NRAP BAG3 TNNC1 JPH2 LDB3 MYH7 DES TTN TNNT2

Column: diseases-14-00007.nxml-Table_4-Gene
Genes (6): ACTC1 MYZAP FLII BAG5 MYLK3 RPL3L

Column: diseases-14-00007.nxml-Table_5-Gene
Genes (5): PKP2 DSC2 DSP TMEM43 DSG2

Column: diseases-14-00007.nxml-Table_7-Gene
Genes (7): TRDN CALM1 SCN5A KCNH2 CALM3 CALM2 KCNQ1
